Paper: PMC8544116
Gene lists read by software from the paper's tables and supplementary files (Rummagene). Names were converted to human gene symbols, whatever the organism studied; row order is not kept.

Column: copd-16-2857.nxml--Gene
Caption: (cOR = 2.36; 95% CI, 1.60–3.47, p <0.001) polymorphisms were significant in univariate analysis (**Table 3**)  Association Between Allele Frequencies of SNPs and COPDCase N=362EPHX1GSTP1CHRNA3CHRNA5SOD3
Genes (5): CHRNA3, CHRNA5, EPHX1, GSTP1, SOD3
